Paper: PMC4406340
Gene lists read by software from the paper's tables and supplementary files (Rummagene). Names were converted to human gene symbols, whatever the organism studied; row order is not kept.

Column: v1.xml-Table_1-Gene
Genes (13): BAG3, CEP120, COL17A1, FRMD4B, HMGA2, HSPB7, PDE3A, PLN, PLPP4, SLC35F1, SMG6, SRR, USP3
